Paper: PMC12708669
Gene lists read by software from the paper's tables and supplementary files (Rummagene). Names were converted to human gene symbols, whatever the organism studied; row order is not kept.

Column: 41467_2025_65681_MOESM1_ESM.pdf-3-Gene
Genes (41): PPP3CA IRAK1 MYD88 RCE1 CEP63 TNFRSF10B MRAS SSR3 TDRD1 NEK5 TARBP2 FLT3 TMPRSS4 HMCN2 ZBTB20 SMAGP UNC119 TP53BP1 ASCL2 LMAN2L ERG USP28 FADD BAX RSPO3 ASTL IL1RAP STK3 SOX12 SSX3 TP53 KCTD18 TRNP1 EME2 CCNE1 TNRC6C EAF2 MKRN1 IL1R1 TEX22 CASP8

Column: 41467_2025_65681_MOESM1_ESM.pdf-4-SIN3B
Genes (7): CACNA1F NPS RELA ZNF513 SMCR8 TMEM182 ZMYM2

Column: 41467_2025_65681_MOESM4_ESM.xlsx-Fig_3D-Unnamed_1
Genes (155): C3 SERPINF1 PGLYRP2 FCN1 F13A1 FN1 SLMAP HGFAC SELENOP LTBP2 C1S CAT SAA4 APOC3 APOC1 ALB APOA4 F5 C5 MGP CPB2 PZP FGB GAPDH AGT TUBA1B IGFBP3 GYPA KRT9 SLC4A1 CFP PF4 HBB ILK FCGBP ITIH3 CPN2 ZNF33B FETUB ACTA2 PCOLCE BTD APOA1 S100A6 LGALS3BP ANG GSN LUM SERPIND1 F9 ADIPOQ C7 APOA5 PGK1 MARCO AFM PIGR IGFBP2 KNG1 SERPINC1 VTN CFI CP APOH GPLD1 CD5L IGFALS FBLN1 KRT2 ITIH4 FGA C9 SERPINA3 GC C8G CFH HPR DMKN APOE PF4V1 F10 SELL APOA2 CPN1 HPX PLG C6 PRDX2 C8B CDH1 COMP TF MMRN1 AHSG FGG PROS1 APOL1 ITIH1 F11 TPI1 HP JCHAIN RBP4 PPBP CCN2 TTLL12 APMAP APOF KRT1 DCD CFHR1 ITIH2 C4BPA THBS1 HBD APOC2 SOD1 C4BPB A1BG F12 SLC2A3 AMBP HBG1 VCP C8A CLU SERPING1 FRMPD1 DNAAF1 SLC2A1 LCAT TLN1 SERPINA7 C1QC KRT5 ATRN ANXA5 GPX3 H1-5 SERPINA1 HRG HROB LPA APOB KLKB1 PON1 LMAN2 APOD F2 KRT10 TMEM200C PRG4 A2M LYZ TGFBI
